Paper: PMC11222158
Gene lists read by software from the paper's tables and supplementary files (Rummagene). Names were converted to human gene symbols, whatever the organism studied; row order is not kept.

Column: 41586_2024_7546_MOESM4_ESM.xlsx-S1-_Sample_Information-Unnamed_1
Genes (14): SGMS1, WT1, HPD, MIB1, SMG1, SCARA3, RORC, TBX1, WNK3, LUM, GBA1, STATH, XYLT2, GLYAT
